Paper: PMC7581777
Gene lists read by software from the paper's tables and supplementary files (Rummagene). Names were converted to human gene symbols, whatever the organism studied; row order is not kept.

Column: 41419_2020_3029_MOESM7_ESM.xlsx-Sheet1-Table-S5_The_vendors_and_catalog_numbers_of_all_antibodies_in_our_experiment
Caption: Table-S5. The vendors and catalog numbers of all antibodies in our experiment
Genes (7): GAPDH MAZ MNX1 MST1 MYC STK3 YAP1

Column: 41419_2020_3029_MOESM6_ESM.xlsx-MNX1_ChIP-Symbol
Caption: ChIP-seq of MNX1 showed that MNX1 was involved in diverse cancer-related pathways (Supplementary Table **S4**)  Table-S4. The results of ChIP-seq of MNX1
Genes (577): AAK1 ABCA1 ABCC10 ABCD2 ABHD16B ACOT7 ACTL7A ACTL7B ADAMTS15 ADAMTS17 ADCY8 ADGRA1 ADGRD1 ADGRL1 ADNP ADORA1 ADRA1B ADRA2B ADRA2C ADRB1 ADRB2 AGAP2 AGAP3 AHCYL1 AJUBA ANGPT4 ANKRD27 ANKRD50 ANKRD52 ANP32A AP1B1 AP2A2 APLNR AR ARC ARHGAP23 ARHGEF9 ARL4D ARTN ARVCF ASIC2 ASIC4 ASPHD1 ASPHD2 ASTE1 ATF2 ATP8A1 B4GAT1 BDNF BEND3 BMP4 BRWD3 C1QTNF3 C1QTNF5 CACNA1A CACNA1B CACNG2 CACNG3 CAMK2A CAMKV CAPN6 CAPRIN1 CARD14 CASK CASKIN1 CCDC80 CCIN CCN1 CCR10 CDC50B CDH24 CDK13 CDKN1C CELF2 CELF6 CELSR1 CEND1 CETN1 CFAP184 CHAD CHMP7 CHRM5 CHST2 CHST7 CLDN3 CNGA4 CNIH2 CNNM2 CNP CNTD1 CNTNAP1 COA3 CPEB3 CRABP1 CRK CSTF2T CTBP2 CUX2 CYC1 DAB2IP DCDC2 DCLK1 DCUN1D3 DDX17 DGKE DLC1 DLL4 DLX1 DLX3 DMTN DNMT3A DOLK DPYSL2 DRAP1 DVL1 E2F3 EGR2 ELAVL4 ELF5 ELMO1 EMSY EN1 ENTREP3 EPHA10 EPHB2 EPHB6 ESM1 ETV1 ETV4 EVX2 EXOC8 F8A1 FAM181A FAM20C FAM229A FAM78A FAT4 FBLN5 FBXL22 FBXL6 FBXW2 FEZF1 FFAR2 FGD1 FGFR2 FIGN FIGNL2 FNDC11 FOXC2 FOXD3 FSCN1 FZD10 FZD2 FZD4 FZD7 FZD9 GABRB3 GALNT10 GALNT4 GALNTL6 GANAB GATA2 GFAP GLI2 GLRA2 GMPPB GPRC5D GRIN3A GRINA GRM7 GSC H1-1 H1-10 H2AC6 H3C1 HAPLN4 HAX1 HDAC4 HES1 HEXIM1 HGF HNF1A HNF4A HNRNPU HOXA11 HOXA3 HOXA9 HOXB1 HOXB6 HOXB8 HOXC10 HOXC5 HOXC6 HOXD10 HPS6 HS3ST2 HSPA1A HSPA1L HTR1A HTRA4 HYAL2 IER5 IFFO2 IFITM10 IGF1R IGF2 IGF2BP1 IGFBP1 IHH IMPDH1 INO80D IQSEC1 IRS1 JMJD8 JUNB KAT6B KBTBD7 KCNA3 KCNA6 KCNAB1 KCNB1 KCNC4 KCND2 KCNG1 KCNH2 KCNH4 KCNJ16 KCNV2 KCTD11 KDM2B KIF3C KIRREL1 KLF9 KLHDC7B KLHL21 KLHL33 KLHL34 KLHL38 KLHL41 KMT5B KRT17 KRT25 KRT27 KRT33B KRT79 KRTAP1-3 KRTAP16-1 KRTAP17-1 KRTAP3-2 L1CAM LCMT2 LGR6 LHX2 LHX5 LHX6 LHX9 LIN9 LMNA LMX1B LPAR6 LRATD2 LRFN4 LRFN5 LRP1 LRRC26 LRRC30 LRRC3C LRRC4 LRRTM3 LTB4R2 LYRM1 MAB21L1 MAB21L2 MAF MAGI1 MAGI2 MAML2 MAML3 MAP3K14 MAP4K2 MAPDA MAPK12 MARCHF1 MARCHF4 MARCKSL1 MARS2 MBD5 MCTS2 MESP1 MEX3A MGAT2 MID1 MLH3 MN1 MPL MRPS18B MSANTD1 MSL1 MSX2 MYADML2 MYLIP MYO18A MYT1 NALF1 NAP1L5 NEFH NEFM NEK11 NFAT5 NGRN NKX2-4 NMS NNAT NOG NOP2 NPPA NR2F2 NR4A3 NR5A2 NRBP2 NRXN1 NRXN3 NTMT2 NTN3 NTN4 NTRK3 NTSR1 NUP188 NXPH3 OAF ORC4 OSM OTC OTUD5 OTX1 OVOL2 P2RY1 P3H3 PABIR1 PAPOLB PAX1 PAX9 PBX1 PCDH18 PCDHA1 PCDHA11 PCDHA6 PCDHB14 PCDHB15 PCDHB4 PCDHGA2 PCDHGA3 PCDHGA6 PCDHGA9 PCDHGC5 PDE11A PDE3A PDE4B PDE4DIP PELI1 PGAM2 PGP PHF12 PHF21A PIGC PIGM PIGN PLCH2 PLEC PLPP3 PLXNA4 PNMA1 POC1B POGLUT1 POLD4 POU2F1 POU4F2 POU5F2 POU6F1 PPM1L PPP1R10 PPP2R2C PPP2R5C PRAF2 PRCC PRDM1 PRDM12 PRICKLE1 PRICKLE2 PRICKLE3 PRKG1 PRLR PRPF19 PRPH2 PRR9 PSD2 PSD3 PSMD11 PSMD6 PSME3 PTEN PTGR3 PTHLH RAB11A RAB30 RADIL RANGRF RAP2B RAPGEFL1 RARB RASAL2 RBFOX1 RBM14 RBM15 RBM39 RGS8 RGS9BP RHBDL1 RHOBTB2 RIOX1 RNASE13 RNF148 RNF167 RNF208 RPL36AL RPP25 RRAGA RRS1 RTN4RL1 RUNDC3A RXRG SACK1H SCRIB SCRT2 SEMA3A SEMA4F SEMA6C SENP3 SEZ6 SEZ6L2 SFN SFRP2 SGCZ SH3PXD2A SHROOM4 SIPA1L2 SIX1 SIX2 SIX3 SIX6 SKI SKIDA1 SKOR1 SLC12A6 SLC17A6 SLC25A11 SLC25A46 SLC27A1 SLC35E3 SLC39A10 SLC3A2 SLC4A4 SLC52A2 SLC61A1 SLC6A6 SLC6A8 SLC6A9 SLITRK1 SMARCA1 SMG8 SMOX SNPH SOCS3 SOCS7 SOX11 SOX8 SOX9 SPAG7 SPATA25 SPON1 SPRTN SPTBN2 SRGAP3 SSH3 SSPN ST7 STAC2 STK40 STRC STUB1 SULF2 SUSD4 SYNCRIP SYT11 TAAR5 TADA2B TAOK1 TBR1 TCF7L2 TENM4 TET3 TFAP2D TGFB3 TICRR TIGD3 TLCD1 TLE4 TM9SF1 TMEFF2 TMEM115 TMEM121B TMEM125 TMEM164 TMEM174 TMEM200B TMEM236 TMEM253 TMEM88 TMEM95 TMSB4X TNFRSF19 TNK2 TNRC18 TOGARAM1 TRIB1 TRPC1 TSC22D4 TSHZ1 TSHZ3 TSPEAR TSSK1B TSSK2 TSSK3 TSSK4 TTI1 TUBB4B TXNDC11 TYSND1 UBQLN3 UBTF UNC5A UNC79 USP11 USP2 USP21 USP38 UTS2R VAMP3 VEZF1 VSIG10 VSIG2 VWC2L WBP1 WDR81 WFIKKN1 WHRN WIZ WNK2 WNT10A WNT4 WSCD2 XPO1 YBX2 YLPM1 YRDC YTHDF1 ZBTB37 ZBTB48 ZBTB7B ZBTB9 ZFR ZMYND11 ZMYND8 ZNF219 ZSCAN25 ZSWIM5 ZXDB
